Source: Rummagene, which extracts columns of genes from supplementary tables. Genes are given as human symbols even where the study used another organism, and not in the table's order.

Genes (243): JUND, SACK1G, IFT122, NOTUM, SOX9, ZNF593, MYH3, CNBD2, IMPA2, CD109, BOK, PNMA8B, CCL8, CD300LB, SLC49A3, AQP11, PHLDA1, C11orf71, ZDBF2, PTGS2, MISP3, S100A4, SMTNL1, C1orf122, VGLL2, MYH8, LINGO1, SERF1A, KLF5, SPSB2, TUBB6, TLR4, CERS6, HBEGF, TGFB1, GOLGA7B, UCK2, TLR2, EN1, NT5C, SRGAP3, TNFRSF12A, AIG1, LGALS3, OLFM1, TTC9, DUSP5, RND2, KLHDC8A, FETUB, KCNK5, GDPD3, MYL4, SOCS3, HAL, PDK3, FOSL1, BDNF, PIANP, LIN28A, C1QC, CDK6, CAMK2N2, TIAM2, NIBAN2, TAC4, PCBD1, PANX1, SERPINB1, BRI3, METTL27, S100A13, KRT18, CILP, JUNB, CFAP52, PPP1R35, GADD45A, SERPINB8, FBXL13, ARHGAP22, TLR6, STOM, ANXA2, SLC23A3, HSPB7, ST6GALNAC4, S100A6, LGMN, PARVG, UAP1L1, SCAND1, ANXA8L1, ARHGDIG, LRRC3B, FAM171A2, MYOZ2, TMEM158, ARC, REC8, PDPN, FBXO24, UCP2, COL6A5, C5orf52, TNNT1, CHRND, RRAD, CRLF2, PLEKHO1, NFKBIE, CX3CR1, METRNL, S100A10, PRUNE2, IER5L, APOL4, EGLN3, SLC17A7, TMEM238, SOX11, TSPO, AIF1L, HK1, CD14, PRR15, TREM2, FXYD6, RNF225, PPP2R3B, RUNDC3A, MSLN, MGAM, NAB2, H2AJ, RAB27B, C11orf96, PAK1, CPNE2, PLEKHH2, PLPP4, SH2D4A, CASQ2, MT1F, MT3, UBE2QL1, MT1M, LMOD2, SH3BP2, AHNAK2, NDRG4, ZNF605, PLP2, NES, ALKBH2, DIRAS1, FBXL8, HIVEP3, KRT80, SLC2A1, COPRS, RUNX1, PPIH, ADPRHL1, FBXL16, CDA, DUSP2, LRFN4, CALML4, MPEG1, PROM2, NHSL3, TAGAP, TNNC1, KCNE5, MAP3K9, MYO5B, TLNRD1, GLTP, PERP, NGEF, RRM2, TBCC, LRP8, TRPV3, CCDC92, ZNF771, MAFA, OSBPL3, COX5B, GAMT, KCNN3, TNNI1, DHRS9, MT4, SSTR2, PROSER2, ARPP21, MARVELD2, COX8A, PTRH1, BAIAP2L2, TNNT2, GARIN5A, STX11, MARCHF9, ALDH1B1, KCNN4, TRAPPC6A, HLA-E, FLYWCH2, IL13RA1, UCHL1, ERC2, FBXL22, HDDC3, SHISAL1, STARD10, NMRK2, SCX, UBASH3B, KCNH2, GSDMA, UBA52, SMIM3, SGMS2, NRTN, CRB3, SEPTIN5, DUSP4, PRELID3A, CKAP4, CCDC192, MYMK, CGREF1, TIMP1, PRKN, BEAN1, SPOCK2, GSDME, CST6, ARMH4, PRELID2
Column: 42003_2021_2059_MOESM3_ESM.xlsx-1a-Downregulated_in_ko-HGNC_symbol
Caption: were tested for enrichment of the disease-specific transcriptional signature identified in mice (Supplementary Data **1**)  Supplementary Data 1

Genes (39): EXOC3L2, NGF, TRIM6-TRIM34, USH1C, CA8, IQGAP2, RAMAC, CACNG7, FNDC1, PHYHIP, PLA2G7, SLC1A5, RPL29, IGFALS, ATP6V0C, SACK1D, CD27, SLC39A2, SMOX, BCL2, PPL, TSGA10IP, RPL30, TMC7, OTOG, MYLK4, RPL3, COL4A6, SHISA3, TWIST1, SNX10, SLC25A30, PPP1R3E, SORBS2, OR51E2, CALML5, ANG, NDUFS5, EPHA7
Column: 42003_2021_2059_MOESM3_ESM.xlsx-1b-Upregulated_in_ko-HGNC_symbol
Caption: were tested for enrichment of the disease-specific transcriptional signature identified in mice (Supplementary Data **1**)  Supplementary Data 1

Paper: PMC8100136
